Gene lists read by software from the paper's tables and supplementary files (Rummagene). Names were converted to human gene symbols, whatever the organism studied; row order is not kept.

Genes (12): AQP3, BGLAP, CYP27A1, CYP27B1, FES, GDAP1, KL, PIM1, SPP1, TNC, TPCN2, VDR
Column: fendo-16-1666115.nxml-Table_2-BP_term_name

Genes (24): BLK, CD79B, HLA-DOB, IFI44L, IFI6, IFIT1, IGLL5, IL21R, ISG15, MEF2B, MS4A1, MYOC, NIBAN3, NRG1, P2RX5, PCK1, PLIN4, POU2AF1, PRKG2, PTPRCAP, SLC6A15, TNN, TRARG1, UBD
Column: DataSheet1.docx-1-Unnamed_1

Paper: PMC12532006
